Paper: PMC11657538
Gene lists read by software from the paper's tables and supplementary files (Rummagene). Names were converted to human gene symbols, whatever the organism studied; row order is not kept.

Column: main.nxml-Table_1-Gene
Genes (6): ABL1, ADAMTS19, MYLK, FLT4, SMAD6, COL9A3
